Paper: PMC4120692
Gene lists read by software from the paper's tables and supplementary files (Rummagene). Names were converted to human gene symbols, whatever the organism studied; row order is not kept.

Column: fnagi-06-00198.nxml--ID
Caption: integrin and CTL/CTLD family were assessed in sCJD cases. In the frontal cortex of MM**1**  (A) mRNA expression of inflammatory mediators in the frontal cortex (area 8) of control and sCJD subtypes MM1 and VV2. (B) mRNA expression of inflammatory mediators in the cerebellum of control and sCJD subtypes MM1 and VV2A. FRONTAL CORTEXAnti-inflammatory cytokinesTGFB familyTGFB1TGFB2IL10 familyIL10IL10RAIL10RBPro-inflammatory cytokinesIL6IL6stIL8IL1BTNFA-familyTNFATNFRSF1AComplement systemC1QL1C1QTNF7C3AR1Integrin family & CTL/CTLD superfamilyCLEC7AITGB2CST7CYBAINPP5DTLRsTLR4TLR7Colony stimulating factorsCSF1RCSF3RCathepsinsCTSCCTSSB. CEREBELLUM
Genes (24): C1QL1, C1QTNF7, C3AR1, CLEC7A, CSF1R, CSF3R, CST7, CTSC, CTSS, CXCL8, CYBA, IL10, IL10RA, IL10RB, IL1B, IL6, INPP5D, ITGB2, TGFB1, TGFB2, TLR4, TLR7, TNF, TNFRSF1A
